Paper: PMC7021718
Gene lists read by software from the paper's tables and supplementary files (Rummagene). Names were converted to human gene symbols, whatever the organism studied; row order is not kept.

Column: 42003_2020_795_MOESM2_ESM.xlsx-StaurosporineTargetEvidence-kinase_NAME_Werner_kinobead; 42003_2020_795_MOESM2_ESM.xlsx-Staurosporine_TPP_data-kinase_NAME_Werner_kinobead
Caption: at 52 °C with K562 cellular lysates treated with staurosporine. As shown in Fig. **1**  Supplementary Data 1
Genes (164): AAK1, ACTR2, ACVR1, ACVR1B, ADCK1, ARAF, AURKB, AXL, BCR, BMP2K, BMPR1A, BMPR1B, BMPR2, BMX, BRAF, BRD3, BRD4, BRSK2, BTK, CDC42BPG, CDK10, CDK12, CDK17, CDK2, CDK5, CDK6, CDK7, CDK9, CILK1, CLK1, CLK2, COQ8A, CSF1R, CSK, CSNK1A1, DDR1, DDR2, DYRK1A, EGFR, EIF2AK1, EIF2AK4, FER, FES, FGFR1, FGFR2, FGFR3, FGR, FLT4, FRK, FYN, GAK, GCK, GSK3A, GSK3B, HCK, HIPK1, HIPK2, HIPK3, IGF1R, ILK, INSR, IRAK1, IRAK3, IRAK4, ITK, JAK1, JAK2, JAK3, KDR, KIT, LCK, LIMK1, LIMK2, LRRK2, LYN, MAP2K1, MAP2K2, MAP2K3, MAP2K4, MAP2K5, MAP2K6, MAP3K1, MAP3K11, MAP3K2, MAP3K20, MAP3K21, MAP3K3, MAP3K4, MAP3K9, MAP4K1, MAP4K5, MAPK10, MAPK8, MAPK9, MARK1, MARK2, MARK3, MARK4, MAST4, MELK, MERTK, MET, MST1, MST1R, MTOR, MYLK, MYT1, NEK1, NEK2, NEK3, NEK6, NEK7, NEK9, NLK, NTRK1, PAK4, PDK1, PIP4K2A, PIP4K2B, PIP4K2C, PKD2, PKN1, PKN2, PKN3, PLK4, PRKAA1, PRKAA2, PRKDC, PRKG1, PTK2, PTK2B, RAF1, RIPK2, ROCK2, RPS6KA1, RPS6KA2, RPS6KA3, RPS6KA4, RPS6KA5, RPS6KA6, SIK2, SIK3, SLK, SRC, STK10, STK17B, STK3, STK33, STK35, SYK, TAOK2, TBK1, TEC, TEK, TESK1, TESK2, TNK1, TNK2, TTK, TYK2, TYRO3, ULK1, ULK3, VRK2
